Paper: PMC12189250
Source: Rummagene, which extracts columns of genes from supplementary tables. Genes are given as human symbols even where the study used another organism, and not in the table's order.

Column: biomedicines-13-01288.nxml-Table_4-Gene_Name
Genes (38): ASAH1, C10orf71, C2orf69, C3, CBY2, CCSER2, CNDP2, DNAJC17, EMC4, GGTA1, HFE, HOOK2, HOXA5, MDGA1, MUC4, MYH15, MYO1F, NLRP5, NXPH2, OBSCN, OR51A4, OSCP1, P2RX2, PAMR1, PTGR3, PTPRS, RPL17, RPRD2, RUNX1, SPON1, TEX26, TRIM38, TTLL8, ZDHHC13, ZFYVE19, ZMIZ2, ZNF714, ZSCAN1
